Paper: PMC6650275
Source: Rummagene, which extracts columns of genes from supplementary tables. Genes are given as human symbols even where the study used another organism, and not in the table's order.

Column: NIHMS1530058-supplement-Supplemental_Table_2.xlsx-crispro_scores_annotated-loess-Supplementary_Table_2
Caption: various protein-level sequence annotations, including evolutionary conservation, protein disorder, domain identity and secondary structure (**Supplementary Table 2**)
Genes (13): RBBP7 GATAD2A MTA3 MBD2 ZBTB7A CHD4 HDAC1 CHD3 HDAC2 RBBP4 MTA1 MTA2 MBD3

Column: NIHMS1530058-supplement-Supplemental_Table_1.xlsx-MTA2_CoIP-Supplementary_Table_1
Caption: all 3 methods in detecting interacting NuRD subunit members (Fig. 2b-e, Supplementary Fig. 2d-f, **Supplementary Table 1**)
Genes (255): MYBBP1A ATM TASOR SMARCE1 DYNC1H1 ACIN1 RANBP2 PDCD11 MCM6 THRAP3 HSPA5 H2BC13 CHD4 DEK RPS3A TARDBP RACK1 RPS11 SF3B1 ZC3H14 ZNF148 ADNP TRIM28 DNMT1 SRP14 SF3B3 DDX23 KIFC1 RPL18 TFRC BUB3 RPS18 XRCC5 HNRNPU WDR18 MTA2 NOP58 SNRNP200 VARS1 ILF2 RPLP0 POLDIP3 RPL10A DDX50 NUCLEOLIN FBL RPL3 RPS9 PTBP1 RBM39 H3C1 ELAVL1 HNRNPA2B1 CLTC SUPT16H NUMA1 ZNF592 PSPC1 PCBP2 HSPD1 RPL7 RPL8 HSPB1 RUVBL2 LONP1 RBMX PWP2 GNL3 LRPPRC HNRNPUL2 SRSF9 SYNCRIP RPS4X MCM3 HP1BP3 H2BC15 DDX21 SF3B2 HNRNPL HNRNPA3 H3-4 RAN EEF1A1 BCL11A ZNF326 SRSF6 KPNA2 RPL12 LMNB1 EPRS1 PARP1 HNRNPF HNRNPAB SART1 RBM15 GFI1B RPL4 H2BC5 RPS8 ZNF800 PELP1 CDKN2AIP NONO RPL7A DDX39A RFC1 DDX3X CHD3 H2BC18 MBD3 SFPQ SMC4 SON RCC2 MCM7 LMNA DKC1 RPS25 RPS3 GTF2I ATAD3A PRPF6 ZNF638 H2BC9 CDC5L MKI67 HNRNPK GRWD1 MBD2 DDX24 NUP205 DHX9 HNRNPM RBBP7 NUP133 EIF4A3 MACROH2A1 BCLAF1 H1-4 XAB2 RPL14 SLC25A5 RALY RSL1D1 TRA2B ATP5F1A TMPO SRSF3 SRSF1 RBM14 HDAC1 TUBB H2BC12 GTPBP4 DDX5 KHDRBS1 NOP56 ILF3 HNRNPUL1 GAPDH NUP107 LYAR H3-3A SMARCC2 ADAR NUP93 VIM HNRNPR SMARCA4 SUGP2 RPL28 SRRT TOP2A KPNB1 RRP1B NUP98 GATAD2B H2BC14 ATP5F1C HNRNPH3 RPL13A ACTB EFTUD2 H2BC12L ZNF687 U2SURP HNRNPH2 RPL5 RPL15 EIF6 MDN1 NUP160 PCBP1 NUP155 RAD50 MTA3 RPL17 PRPF40A SMC2 SNRPB MATR3 ZMYND8 NUP210 XRCC6 RPL13 SMARCA5 RPS5 ERCC6 HSPA9 CUX1 SMC1A POLR2A H1-10 NAT10 RPL11 SMC3 NUP153 PRKDC DDX18 DHX15 MCM5 RPN1 IKZF3 RBM12B HSP90AB1 DDX39B RRP1 EEF2 HSPA8 RPL6 ZFR SRSF10 GATAD2A RBBP4 SRRM2 RACGAP1 MTA1 NOP2 HSP90AA1 MCM4 HNRNPA0 HNRNPA1 VIRMA PPIA CHTOP ZBTB2 TBL3 PRPF8 ZFPM1 HNRNPA1L2 SRSF7 HNRNPD RUVBL1 RPS6 HDAC2

Column: NIHMS1530058-supplement-Supplemental_Table_1.xlsx-CHD4_CoIP-Raw_data_are_available_via_the_ProteomeXchange_repository_with_accession_number_PXD009793
Caption: all 3 methods in detecting interacting NuRD subunit members (Fig. 2b-e, Supplementary Fig. 2d-f, **Supplementary Table 1**)
Genes (261): LMNB1 GATAD2A SF3B3 RBM4 RALY NONO KDM1A CHAF1B DKC1 RPLP0 RPS27A NFIA TAF15 RBBP7 LMNA H2BC18 RBM14 RPL10A WDR18 NUP160 SNRPD2 SAP18 SCAF4 H1-2 LONP1 ACIN1 RBM15 HSP90AB1 PBRM1 PABPC3 SNRPN HNRNPA0 SMARCC2 SRRM2 ALYREF SRRT SLC25A6 TRAP1 PNN IK H2BC13 RPS6 SF3B1 SMARCA4 TRIM28 RPF2 RACK1 RPL7A ADNP RPS24 PSPC1 DDX5 TUBB4B MCM3 SFPQ CDC5L SMARCA2 ACTB RPS4X LBR RANBP2 DHX9 PDS5A TOP1 ATP5F1C RPL14 NUP93 GAPDH GATAD2B PABPC1 IMMT SMC4 SMC1A KHSRP HNRNPU PHB2 KPNA2 KHDRBS1 PARP1 CAMK2G RPA1 HBB TARDBP H2BC9 CDKN2AIP SF3B2 H1-4 XRCC6 RPL15 UBB HSPA8 TMPO H2BC15 EFTUD2 DDX50 RAN TBL3 EIF4A3 NOP56 RPL34 SRSF3 DDX39B NUCLEOLIN RAE1 DDX21 NUP210 UBA52 LAS1L HNRNPL RPL13 RPS16 RPL23 RBBP4 MTREX RPL18A PPIG RPL3 DDX42 PPIA SNRPB H3C1 LRRC59 HNRNPA3 SRSF6 HNRNPH3 THOC6 MCM6 CLTC RPL7 HNRNPUL1 RBM39 ATP5F1A H2BC1 RPL8 ATAD3B PRPF8 SRSF7 MCM7 ACTG1 MCM2 RPS13 MYBBP1A KIAA0586 PRPF6 RPN1 NAT10 RPL6 MBD2 BUB3 DDX18 DHX15 SCAF8 MTA1 THRAP3 MCM4 CCT8 HNRNPR DDX39A MACROH2A1 CA1 RUVBL1 HSPB1 HADHA VDAC2 PTBP1 GTPBP4 RFC3 PCBP3 MATR3 MCM5 TFRC NUP205 RBMX OAT H2BC14 HNRNPH2 HNRNPD SMARCB1 KPNB1 EIF4A1 ELAVL1 HNRNPA2B1 HNRNPA1 HEMGN DECR1 HDAC2 NUP98 PCNA EMD TPR GART SMC3 PRKDC PLRG1 RPL17 MKI67 RPS23 H2BC5 FBL PELP1 RPS8 SRP14 RBM4B NUP133 SLC25A5 RPS11 MBD3 HNRNPK DNM2 ATP5F1B RPS9 HNRNPF SNRPD1 TOP2A ATP5PO RPS3A H3-3A MTA2 NOP58 NXF1 H3-4 NOP2 RPL24 RPL4 HSPA1B SNRNP70 H2BC12L NUP88 SMARCA5 DDX23 PPP1CA RTCB H2BC12 RUVBL2 RCC2 TUFM CHTOP SMARCE1 HNRNPUL2 ACAT1 BCLAF1 ILF3 ILF2 CHD4 SNRPD3 TUBB CAMK2B SNRNP200 UTP15 RPS3 DDX3X BLVRB SYNCRIP HSPA1A NUP155 HNRNPA1L2 UBC U2SURP CBX3 PCBP2 GLYR1

Column: NIHMS1530058-supplement-Supplemental_Table_1.xlsx-MTA2_BIOID-Raw_data_are_available_via_the_ProteomeXchange_repository_with_accession_number_PXD009793
Caption: all 3 methods in detecting interacting NuRD subunit members (Fig. 2b-e, Supplementary Fig. 2d-f, **Supplementary Table 1**)
Genes (57): POLR1B RPL39 TOP1 H1-4 NOP58 NAT10 RPS27A RBBP4 RPS11 HNRNPL H2BC18 SLC25A5 H2BC13 H2BC12 RPS25 MTA2 HNRNPH1 FAU DDX17 RPL37A RPS6 HNRNPU UBB POLR1E HDAC2 H2BC1 TCOF1 RPL23A H2BC12L H1-3 IKZF1 H2BC15 SRP14 GATAD2A DDX5 H2BC5 UBC RPS24 H1-2 MBD3 HNRNPM RPS3 H2BC14 H2BC9 CHD4 RPS8 VIM PARP1 RPL24 SRBD1 HSPA8 H1-5 RPS23 MBD2 UBA52 RPS3A RPS16
